Gene lists read by software from the paper's tables and supplementary files (Rummagene). Names were converted to human gene symbols, whatever the organism studied; row order is not kept.

Genes (596): AARS1, ABCF2, ACD, ACP6, ACSS2, ACTMAP, ADAM10, ADAM23, ADAM9, ADAMTS1, ADCY6, ADCY7, ADIPOR1, AEBP2, AKAP7, AKR7A2, ALDH1L2, ANAPC15, ANAPC5, ANKDD1A, ANPEP, ANTKMT, AP1B1, APBB1IP, APEX1, ARHGAP23, ARHGAP26, ARHGEF4, ARHGEF6, ATAD3A, ATG3, ATIC, ATP1B3, ATP6V0D1, ATRIP, ATXN1, AVEN, AVPI1, B3GALT6, B4GALNT4, BANF1, BATF3, BBC3, BCAR3, BCCIP, BCLAF3, BKGD, BLVRA, BMS1, BTN3A2, BTRC, BYSL, C11orf24, C11orf96, C12orf75, C16orf95, C19orf47, C1QBP, C1orf115, C1orf35, C8orf82, CACNA2D3, CACUL1, CALCOCO1, CAPN2, CASK, CASTOR2, CBARP, CCDC117, CCDC71L, CCDC80, CCDC81, CCDC85B, CCN1, CCND1, CCT7, CD46, CDC123, CDK5, CDKL5, CDKN2AIP, CEBPB, CENPV, CEP120, CHCHD10, CHCHD2, CHIC2, CHLSN, CHST7, CIAO1, CISD3, CITED2, CKAP4, CLEC2D, CLEC3B, CLMB, CLPTM1, CLTA, CLUH, CMTM7, COA4, COL11A1, COL12A1, COL4A5, COPRS, COX5A, COX8A, CPOX, CREB3L2, CREBBP, CREBRF, CRKL, CRLS1, CSRP2, CTU1, DAG1, DCAF4, DDX28, DDX6, DEXI, DHX57, DIMT1, DIXDC1, DNAAF5, DNAJC13, DNAJC15, DNAJC8, DNPEP, DPF1, DPYSL2, DUSP1, DUSP16, DYM, E2F3, EBAG9, EBPL, EEF1AKMT2, EEFSEC, EGLN1, EID2, EIF2B1, EIF3C, EIF3J, EIF4A2, EIF4A3, EIF5A, ELOF1, EMG1, ENDOG, ENO1, ENOX1, ENPP1, ERCC2, ERG28, ERH, ERI3, EVI5, EXOC1, EXOSC6, F2RL1, FADD, FAM171A2, FAM174C, FAM20C, FAM219A, FAR2, FARSA, FBL, FBXO42, FBXW2, FCF1, FCGR2A, FDX1, FIP1L1, FIZ1, FJX1, FNTA, FOXD1, FOXL1, FRMD4A, FXYD5, G6PC3, GABARAPL1, GABPA, GADD45GIP1, GALNT2, GALNT6, GAMT, GAPVD1, GAS1, GCNT4, GEMIN4, GEMIN5, GET4, GINS3, GLA, GLIS3, GLRX3, GNAI2, GNB1L, GOLGA6L10, GPAA1, GPATCH4, GPI, GPR153, GRIK2, GRK5, GRSF1, GTF2E2, GTF2I, GTF2IRD2, GUCY1B1, HABP4, HDAC6, HEBP2, HERPUD1, HES4, HGH1, HLTF, HMGA1, HMGN2, HNRNPAB, HNRNPD, HNRNPM, HNRNPR, HSP90AB1, HSPBP1, HSPG2, IDH1, IER5, IGBP1, IGIP, IGSF8, IL32, IL6ST, IMP4, INAFM1, INKA2, IQCJ-SCHIP1, IRGQ, ITGA1, JAM2, JUND, KCNK6, KCNMB4, KCNT2, KDM7A, KIFC3, KRT10, LACTB2, LAGE3, LAMA2, LAMA3, LAMB2, LAS1L, LETMD1, LIFR, LMNTD1, LPIN1, LPXN, LRCH2, LRRC73, LRRC8A, LTV1, LYSMD2, LZTR1, MACROH2A1, MAFF, MAN2A1, MAP6D1, MAP7D1, MAPKAPK3, MARCHF9, MASP2, MBD2, MCM9, MCRIP2, MEA1, MEIS3, METTL1, METTL9, MEX3D, MIEF1, MIS12, MKNK2, MLEC, MMAB, MMP24OS, MPC2, MPDZ, MRPL1, MRPL12, MRPL14, MRPL17, MRPL37, MRPL43, MRPL51, MRPL57, MRPS11, MRPS2, MRPS7, MRTO4, MSANTD3, MSN, MSRA, MSX1, MTERF4, MTPAP, MYBBP1A, MYH10, MYO6, NAALADL2, NADK, NAPRT, NAXE, NDUFAB1, NDUFAF8, NDUFB9, NEIL2, NEU3, NF2, NHP2, NICOL1, NME4, NNT, NOCT, NOG, NOP14, NOP56, NOP58, NPDC1, NPIPA6, NT5C3B, NUCKS1, NUDT3, NUPR1, NUTF2, NXT1, OGFOD1, OGG1, OPN3, OR7C1, ORAI1, OSBP, OTUD1, P3H4, P4HA1, PACS2, PAIP1, PANO1, PAOX, PCDHB2, PDCD2, PDE5A, PDE6D, PDF, PDIA3, PDXP, PEMT, PFN1, PGAM1, PGAM5, PHB1, PHLDA2, PHLDA3, PIGC, PINX1, PITRM1, PKD2, PLEKHA3, PLEKHH3, PLEKHN1, PNO1, PNPO, POGK, POLD2, POLDIP2, POLR1A, POLR1C, POLR1H, POLR2I, POP5, POU2F1, PPM1B, PPP1R14B, PPP1R21, PPP1R8, PPRC1, PPT1, PRCC, PRELID1, PREP, PRKCD, PRKCI, PRMT2, PRMT5, PRMT7, PRPS1, PRR12, PRR14L, PRR7, PRSS23, PSMA7, PSMB1, PSMB3, PSMB5, PSMC1, PSMC5, PSMD2, PSMD3, PSMD6, PSMD8, PTBP2, PTPRQ, PUS1, PXMP2, PXN, PYCR2, RAB5B, RAB5IF, RAE1, RANBP1, RASAL3, RB1CC1, RBL2, RBM24, RELB, REXO2, RFK, RGMB, RGS5, RHOQ, RNASEH2B, RNF114, RNF166, RNF220, RNF34, ROBO1, RPF1, RPS2, RPS6KA1, RRAGB, RRAS2, RRBP1, RRS1, RSL1D1, RTN4, RUVBL1, RXYLT1, RYR3, SAC3D1, SAMD11, SARM1, SAT2, SC5D, SCARF2, SDC3, SEC22B, SEMA3B, SERP1, SERTAD1, SET, SF3A1, SF3A3, SF3B2, SF3B4, SF3B5, SGSM2, SH2B2, SHROOM2, SIGMAR1, SIPA1L3, SIRAL2, SKAP2, SLC25A39, SLC35D1, SLC35E1, SLC35F2, SLC41A1, SLC5A6, SLC7A2, SLC8B1, SMARCA4, SMYD5, SNAPC5, SOCS1, SOX12, SPOCD1, SPRED3, SPRYD4, SRM, SRPX, SRSF9, SRXN1, SSBP4, STAC3, STAT6, STK17A, STMN3, STOML2, STRAP, STUB1, STX7, SVEP1, SYS1, TACO1, TAF10, TALDO1, TARDBP, TATDN2, TBC1D8B, TBCA, TBCD, TBXA2R, TEAD4, TGFBR1, TGFBR3L, TIGD1, TIMM50, TIMP3, TLNRD1, TLR4, TM7SF3, TMEM109, TMEM147, TMEM158, TMEM160, TMEM165, TMEM185A, TMEM203, TMEM259, TMEM43, TMUB1, TOP2B, TPBG, TRAP1, TRAPPC12, TRIT1, TRNP1, TRPC1, TRPC6, TRUB2, TSC22D3, TSPAN5, TSR3, TTBK2, TUBA1B, TWIST1, TWIST2, TXNRD1, UBAP2L, UBE2E2, UBE2N, UBE3C, UFD1, UNC13B, UQCRFS1, USP10, USP5, UTP11, UTP18, VARS1, VAT1L, VAX2, VPS13C, VPS8, WDR11, WDR12, WDR19, WDR77, WDTC1, WRNIP1, XBP1, YBX1, YES1, YWHAQ, ZBTB38, ZC3H4, ZC3H6, ZMAT2, ZNF333, ZNF350, ZNF449, ZNF468, ZNF532, ZNF551, ZNF579, ZNF580, ZNF585B, ZNF592, ZNF700, ZNF703, ZNF771, ZNF83, ZNF865, ZNRD2
Column: elife-88322-fig3-data1.xlsx-Input_Genes-Genes_rhythmic_in_old_but_not_in_young_weighted_BIC_0_75

Genes (289): ACTB, ADCK2, AKIRIN1, ANAPC11, ANKRD12, ANKRD40, APBA2, ARHGAP23, ARL16, ARPP19, ASAH1, ATL3, ATP5F1D, ATP5F1E, ATP5MJ, ATXN7L3, B3GALT6, BASP1, BCL7C, BLOC1S3, C1QBP, C21orf58, C8orf82, CAMKK2, CAND1, CAVIN3, CCDC102A, CCDC14, CCPG1, CDK16, CDKL5, CEBPB, CEP120, CHPF, CITED2, CITED4, CLEC11A, CLIP2, CLPP, CLTB, CNEP1R1, CNOT3, COL16A1, COL5A2, COTL1, COX6C, CPD, CREB3L1, CRLS1, CRTC2, CS, CTCF, CTDNEP1, CTU1, CYBA, CYP20A1, CYTH2, DCTN3, DDX6, DLGAP4, DMXL1, DPAGT1, DYNLT3, EBPL, EEIG2, EGLN1, EID2, EIF3I, EIF3K, ELMOD2, EMILIN1, ENDOG, EPN1, ERBIN, ERP29, ESRRA, EVA1B, FAM111A, FAM174C, FAM76A, FAP, FBRS, FBXL19, FEM1B, FIZ1, FKBP8, FOXD1, FRS2, FUNDC2, GLTP, GNL1, H1-10, HEBP2, HIC1, HMGB2, HOMER3, HOOK3, HPCAL1, IER5, IL17RE, IL1RAP, INAFM1, INTS9, ISCA2, KCTD15, KIAA1614, KLHL5, KRT10, LAMTOR4, LEMD2, LMAN2, LMO7, LPGAT1, LPP, LRP6, LRRC47, LSM8, LTB4R, LYPLAL1, MAF1, MAMDC4, MAP3K2, MAP7D1, MAP9, MAPK1, MAPKAPK2, MAT2A, MEGF9, METRN, MGAT1, MMP24OS, MOB1A, MRPL43, MSH3, MZT2A, MZT2B, NAB1, NAB2, NAGLU, NAT14, NAV2, NBPF9, NCAPD2, NDUFA5, NDUFAF8, NELFE, NFIC, NICOL1, NONO, NOSIP, NPTXR, NR1D1, NR2F6, NT5C3B, NUTF2, P3H3, PABPC1L, PAFAH1B2, PANK3, PER3, PHC3, PHLDA3, PIAS3, PIBF1, PIGBOS1, POLH, POMK, PPIE, PPP1CB, PPP1R35, PPP1R9B, PPP4C, PRDM8, PRDX5, PRR7, PSMB3, PSMB7, PSRC1, PTMS, PTOV1, RAB18, RAB5IF, RBIS, RCC1L, REST, RFK, RIMOC1, RNF135, RNF7, RPL22, RPL23, RPL30, RPL39, RPL7, RPS13, RPS15A, RPS2, RPS29, RPS5, RRAGA, RRAS2, RSF1, RYR3, SATB2, SCAMP1, SCAND1, SCYL1, SDF4, SDHB, SEC62, SF1, SFT2D2, SLC16A7, SLC25A40, SLC38A10, SNAPC5, SNRK, SNX27, SOCS1, SP3, SPG7, SPR, SRRM1, SRRM2, SRSF9, SRXN1, SSNA1, STK11, STUB1, STYX, SUB1, SUMO3, TAF10, TAOK1, TAX1BP1, TCAF1, TCF4, TEF, TGFBR3L, TGIF1, TLE5, TLNRD1, TMEM102, TMEM160, TMEM167A, TMEM259, TMX3, TNRC6B, TPGS1, TRPM7, TSPO, TSR3, TWIST2, TXNDC5, UBALD1, UBL5, UFL1, UQCRB, UQCRFS1, VIM, VPS41, WNK1, XRCC6, YBX1, YBX3, YWHAB, YWHAE, ZBED5, ZBTB1, ZBTB20, ZBTB41, ZC3HC1, ZDBF2, ZFP36L2, ZFP37, ZFP69, ZNF148, ZNF281, ZNF316, ZNF445, ZNF451, ZNF524, ZNF579, ZNF580, ZNF585B, ZNF638, ZNF771, ZNF865, ZYG11B
Column: elife-88322-fig3-data1.xlsx-Input_Genes-Rhythmicity_different_in_young_vs_old_q_0_05

Genes (59): AR, ASCL1, BDP1, BHLHE40, BRD4, BRD7, CEBPB, CHD1, CTCF, E2F7, ELK1, ERCC6, GTF2B, GTF2I, H2AX, HIRA, KDM6B, KLF4, LMNA, LMNB1, MAFK, MAZ, MECP2, MITF, MXI1, MYC, NEUROG2, NFE2L2, NR2C2, NR2F2, PCGF2, PHF8, PIAS4, POLR2B, POLR2M, POLR3D, POU5F1, PRKDC, RAD21, RB1, RBL1, RBL2, RCOR1, RELA, RFX5, RING1, RNF2, SMAD3, SMC3, SNAPC1, SNAPC5, SOX2, SOX4, SUMO1, SUMO2, TBXT, TP53, UBE2I, YAP1
Column: elife-88322-fig3-data2.xlsx-Venn_Diagram_Results-elements

Genes (39): ASCL1, BHLHE40, BRD4, CEBPB, CHD1, CTCF, E2F7, ERCC6, GTF2B, GTF2I, H2AX, HIRA, KDM6B, LMNA, LMNB1, MAFK, MAZ, MITF, MXI1, MYC, NEUROG2, NFE2L2, PHF8, POLR2B, RB1, RBL1, RBL2, RCOR1, RELA, RFX5, RNF2, SMC3, SOX2, SOX4, SUMO1, SUMO2, TBXT, TP53, YAP1
Column: elife-88322-fig3-data2.xlsx-systemic_analysis_of_the_Fibro-systemic_analysis_of_the_Fibroblast_TFs_q_0_05

Genes (41): BDP1, BHLHE40, BRD4, BRD7, CEBPB, CTCF, E2F7, ERCC6, GTF2I, H2AX, HIRA, KDM6B, KLF4, MAFK, MAZ, MECP2, MITF, MXI1, MYC, NEUROG2, NFE2L2, NR2C2, NR2F2, POLR2B, POLR2M, POLR3D, POU5F1, RAD21, RB1, RBL2, RCOR1, RFX5, SMAD3, SMC3, SNAPC1, SOX2, SOX4, SUMO2, TBXT, TP53, YAP1
Column: elife-88322-fig3-data2.xlsx-systemic_analysis_of_the_Fibro-Unnamed_1

Genes (46): AR, BHLHE40, BRD4, BRD7, CEBPB, CHD1, CTCF, E2F7, ELK1, ERCC6, GTF2B, GTF2I, HIRA, KDM6B, LMNA, MAFK, MAZ, MECP2, MITF, MXI1, MYC, NDP, NEUROG2, NFE2L2, NR2C2, NR2F2, PHF8, POLR2B, POLR3D, POU5F1, PRKDC, RAD21, RB1, RBL2, RCOR1, RELA, RFX5, SMAD3, SMC3, SNAPC5, SUMO1, SUMO2, TBXT, TP53, UBE2I, YAP1
Column: elife-88322-fig3-data2.xlsx-systemic_analysis_of_the_Fibro-Unnamed_2

Genes (55): AR, ASCL1, BHLHE40, BRD4, BRD7, CEBPB, CHD1, CTCF, E2F7, ELK1, ERCC6, GTF2B, GTF2I, H2AX, HIRA, KDM6B, KLF4, LMNA, LMNB1, MAFK, MAZ, MECP2, MITF, MXI1, MYC, NEUROG2, NFE2L2, NR2C2, NR2F2, PHF8, PIAS4, POLR2B, POLR2M, POLR3D, POU5F1, PRKDC, RAD21, RB1, RBL1, RBL2, RCOR1, RELA, RFX5, RNF2, SMAD3, SMC3, SNAPC5, SOX2, SOX4, SUMO1, SUMO2, TBXT, TP53, UBE2I, YAP1
Column: elife-88322-fig3-data2.xlsx-systemic_analysis_of_the_Fibro-Unnamed_3

Genes (57): AR, ASCL1, BHLHE40, BRD4, BRD7, CEBPB, CHD1, CTCF, E2F7, ELK1, ERCC6, GTF2B, GTF2I, H2AX, HIRA, KDM6B, KLF4, LMNA, LMNB1, MAFK, MAZ, MECP2, MITF, MXI1, MYC, NEUROG2, NFE2L2, NR2C2, NR2F2, PCGF2, PHF8, PIAS4, POLR2B, POLR2M, POLR3D, POU5F1, PRKDC, RAD21, RB1, RBL1, RBL2, RCOR1, RELA, RFX5, RING1, RNF2, SMAD3, SMC3, SNAPC5, SOX2, SOX4, SUMO1, SUMO2, TBXT, TP53, UBE2I, YAP1
Column: elife-88322-fig3-data2.xlsx-systemic_analysis_of_the_Fibro-Unnamed_4

Genes (51): AR, BHLHE40, BRD4, BRD7, CEBPB, CHD1, CTCF, E2F7, ELK1, ERCC6, GTF2B, GTF2I, H2AX, HIRA, KDM6B, LMNA, MAFK, MAZ, MECP2, MITF, MXI1, MYC, NEUROG2, NFE2L2, NR2C2, NR2F2, PCGF2, PHF8, POLR2B, POLR2M, POLR3D, POU5F1, PRKDC, RAD21, RB1, RBL1, RBL2, RCOR1, RELA, RFX5, RING1, RNF2, SMC3, SNAPC5, SOX4, SUMO1, SUMO2, TBXT, TP53, UBE2I, YAP1
Column: elife-88322-fig3-data2.xlsx-systemic_analysis_of_the_Fibro-Unnamed_5

Genes (1042): ADNP, ADNP2, AEBP2, AFF1, AFF4, AGO1, AGO2, AHR, ALKBH3, APOBEC3B, AR, ARID1A, ARID3A, ARID3B, ARNT, ARNT2, ARRB1, ASCL1, ASCL2, ASH1L, ASH2L, ASXL1, ATF1, ATF2, ATF3, ATF4, ATF7IP, ATOH1, ATRX, AUTS2, BACC1, BACH1, BACH2, BAHD1, BANF1, BARX1, BARX2, BATF, BATF3, BCAT1, BCL11A, BCL11B, BCL3, BCL6, BCLAF1, BCOR, BDP1, BHLHE40, BMAL1, BMI1, BPTF, BRCA1, BRD1, BRD2, BRD3, BRD4, BRD7, BRD9, BRF1, BRPF3, CALU, CAMTA2, CASP8AP2, CAVIN1, CBFA2T2, CBFA2T3, CBFB, CBX1, CBX2, CBX3, CBX4, CBX5, CBX6, CBX7, CBX8, CCND2, CCNT2, CCR5, CD34, CD74, CDC5L, CDCA2, CDK12, CDK2, CDK6, CDK7, CDK8, CDK9, CDKN1B, CDX2, CEBPA, CEBPB, CEBPD, CEBPG, CEBPZ, CENPC, CENPT, CHAMP1, CHAT, CHD1, CHD2, CHD4, CHD5, CHD7, CHD8, CHRM2, CIITA, CLOCK, CNOT3, COIL, COPS2, CREB1, CREB3, CREB3L4, CREBBP, CREM, CRY1, CSDE1, CSNK2A1, CTBP1, CTBP2, CTCF, CTCFL, CTNNB1, CTRL, CUX1, DAXX, DCP1A, DDX11, DDX20, DDX21, DDX5, DEAF1, DEK, DIDO1, DLX1, DLX2, DNMT1, DNMT3A, DNMT3B, DPF1, DPF2, DR1, DRAP1, DROSHA, DUX4, DYRK1A, E2F1, E2F2, E2F3, E2F4, E2F5, E2F6, E2F7, E2F8, EBF1, EBF3, EBNA1BP2, EED, EGFR, EGLN2, EGR1, EGR2, EGR3, EHF, EHMT2, ELF1, ELF2, ELF3, ELF5, ELK1, ELK3, ELK4, ELL2, EMSY, EMX1, EOMES, EPAS1, EPC1, EPO, EPOP, ERCC2, ERCC3, ERCC6, ERG, ESCO2, ESR1, ESRRA, ETS1, ETS2, ETV1, ETV4, ETV5, ETV6, ETV7, EWSR1, EZH1, EZH2, FEV, FEZF1, FLI1, FOS, FOSL1, FOSL2, FOXA1, FOXA2, FOXD2, FOXG1, FOXH1, FOXJ2, FOXK1, FOXK2, FOXM1, FOXO1, FOXO3, FOXP1, FOXP2, FOXP3, FUS, GABPA, GATA1, GATA2, GATA3, GATA4, GATA6, GATAD1, GATAD2B, GCSAM, GFI1B, GLI2, GLI4, GLIS1, GLIS2, GLYR1, GMEB1, GMEB2, GPS2, GREB1, GRHL1, GRHL2, GRHL3, GTF2A2, GTF2B, GTF2E2, GTF2F1, GTF2I, GTF3C1, GTF3C2, GUCY1B1, H2AX, H2AZ1, H3-3A, H3-3B, HAP1, HBP1, HCFC1, HDAC1, HDAC2, HDAC3, HDAC4, HDAC6, HDAC8, HDGF, HECTD1, HES1, HES2, HESX1, HEXIM1, HEY1, HEYL, HHEX, HIC1, HIF1A, HINFP, HIRA, HJURP, HLF, HLTF, HMBOX1, HMG20A, HMGN1, HMGN3, HNF1A, HNF1B, HNF4A, HNF4G, HNRNPLL, HOXA1, HOXA13, HOXA4, HOXA6, HOXA9, HOXB13, HOXB6, HOXB7, HOXC11, HOXC9, HSF1, ICE1, ICE2, ID3, IKZF1, IKZF2, IL1B, ILK, ING2, ING5, INO80, INSM2, INTS11, INTS3, IRAK1, IRAK4, IRF1, IRF2, IRF3, IRF4, IRF5, IRF9, JARID2, JMJD1C, JMJD6, JUN, JUNB, JUND, KAT2A, KAT2B, KAT5, KAT7, KAT8, KDM1A, KDM2B, KDM3A, KDM4A, KDM4B, KDM4C, KDM5A, KDM5B, KDM5C, KDM6B, KLF1, KLF10, KLF11, KLF12, KLF13, KLF15, KLF16, KLF17, KLF3, KLF4, KLF5, KLF6, KLF7, KLF8, KLF9, KMT2A, KMT2B, KMT2D, L3MBTL2, L3MBTL4, LARP7, LDB1, LEF1, LEO1, LHX2, LHX4, LHX5, LIN9, LMNA, LMNB1, LMO1, LMO2, LMTK3, LRWD1, LYL1, MAF, MAFB, MAFF, MAFG, MAFK, MAML3, MAP2K1, MAPK1, MAX, MAZ, MBD2, MBD3, MBD4, MBOAT4, MBTD1, MCM3, MCM5, MCM7, MDM2, MECOM, MECP2, MED1, MED12, MEF2A, MEF2B, MEF2C, MEF2D, MEIS1, MEN1, MIER1, MITF, MLLT1, MLLT3, MNT, MRE11, MTA2, MTA3, MXD3, MXI1, MYB, MYBL2, MYC, MYCN, MYF5, MYF6, MYH11, MYNN, MYOD1, MYOG, MZF1, NANOG, NBN, NCAPG, NCAPG2, NCOA1, NCOR1, NCOR2, NELFA, NELFE, NEUROD1, NEUROG2, NFAT5, NFATC1, NFATC3, NFE2, NFE2L1, NFE2L2, NFIA, NFIC, NFIL3, NFKB1, NFKB2, NFRKB, NFYA, NFYB, NFYC, NIPBL, NKRF, NKX2-1, NKX2-2, NKX3-1, NONO, NOTCH1, NPAT, NR0B2, NR1H2, NR1H3, NR2C2, NR2F1, NR2F2, NR2F6, NR3C1, NR3C2, NR4A1, NR4A2, NR5A2, NRF1, NSD2, NUP98, OGA, OGT, OLFM2, ORC1, ORC2, OSR2, OTX2, OVOL2, OVOL3, PAF1, PALB2, PARP1, PATZ1, PAX3, PAX5, PAX6, PBX1, PBX2, PBX3, PCGF1, PCGF2, PDX1, PGR, PHF2, PHF6, PHF8, PIAS1, PIAS4, PITX3, PKNOX1, PLRG1, PMEL, PML, POLB, POLR2B, POLR2H, POLR2M, POLR3A, POLR3D, POLR3G, POLR3GL, POU2F1, POU2F2, POU3F2, POU5F1, PPARD, PPARG, PPARGC1A, PRAME, PRDM1, PRDM10, PRDM11, PRDM12, PRDM14, PRDM2, PRDM6, PRKDC, PROX1, PRPF4, PSIP1, PSMA7, PTPN11, PTTG1, PYGO2, RAC3, RAD21, RAD51, RAG1, RAG2, RARA, RARG, RB1, RBAK, RBBP4, RBBP5, RBCK1, RBL1, RBL2, RBP2, RBPJ, RCOR1, REL, RELA, RELB, REPIN1, REST, RFX1, RFX2, RFX5, RING1, RNF2, RPE, RUNX1, RUNX1T1, RUNX2, RUNX3, RUVBL1, RXRA, RXRG, RYBP, SAP30, SATB1, SCML2, SCRT1, SCRT2, SETD1A, SETDB1, SETX, SF1, SFMBT1, SFPQ, SGF29, SIN3A, SIRT6, SIX1, SIX2, SIX4, SIX5, SLC22A2, SMAD1, SMAD2, SMAD3, SMAD4, SMAD5, SMARCA4, SMARCA5, SMARCB1, SMARCC1, SMARCC2, SMARCE1, SMC1A, SMC3, SMN1, SNAI2, SNAPC1, SNAPC4, SNAPC5, SND1, SNRNP70, SON, SOX10, SOX11, SOX13, SOX2, SOX4, SOX9, SP1, SP140, SP2, SP3, SP4, SP7, SPDEF, SPI1, SPIB, SPIN1, SRC, SRCAP, SREBF1, SREBF2, SRF, SRPK1, SRPK2, SRSF3, SSRP1, SSU72, STAG1, STAG2, STAT1, STAT2, STAT3, STAT4, STAT5A, STAT5B, STAT6, SUMO1, SUMO2, SUPT20H, SUPT5H, SUZ12, SVIL, TAF1, TAF3, TAF7, TAL1, TARDBP, TAT, TBL1X, TBL1XR1, TBP, TBX21, TBX5, TBXT, TCF12, TCF21, TCF4, TCF7, TCF7L1, TCF7L2, TDRD3, TEAD1, TEAD2, TEAD4, TERF1, TERF2, TERT, TET2, TET3, TFAM, TFAP2A, TFAP2C, TFAP4, TFDP1, TGIF2, THAP1, THAP11, TIAM1, TLE3, TLX1, TOP1, TP53, TP63, TP73, TRAF7, TRIM22, TRIM24, TRIM25, TRIM28, TRRAP, TSC22D4, TSHZ1, TTF1, TTF2, UBE2I, UBTF, UHRF2, USF1, USF2, USP49, USP7, VDR, VEZF1, WDHD1, WDR5, WIZ, WRNIP1, WT1, WWTR1, XBP1, XRN2, YAP1, YBX1, YBX3, YY1, ZBED1, ZBTB1, ZBTB10, ZBTB11, ZBTB12, ZBTB14, ZBTB16, ZBTB17, ZBTB18, ZBTB2, ZBTB26, ZBTB33, ZBTB40, ZBTB42, ZBTB48, ZBTB49, ZBTB6, ZBTB7A, ZBTB7B, ZBTB8A, ZC3H8, ZEB1, ZEB2, ZFAT, ZFP1, ZFP14, ZFP2, ZFP28, ZFP3, ZFP37, ZFP41, ZFP42, ZFP57, ZFP64, ZFP69, ZFP69B, ZFP90, ZFX, ZIK1, ZIM3, ZKSCAN1, ZKSCAN2, ZKSCAN3, ZKSCAN5, ZKSCAN8, ZMIZ1, ZMYM3, ZMYND11, ZMYND8, ZNF10, ZNF100, ZNF101, ZNF12, ZNF121, ZNF124, ZNF132, ZNF133, ZNF134, ZNF135, ZNF136, ZNF138, ZNF140, ZNF141, ZNF143, ZNF146, ZNF154, ZNF157, ZNF16, ZNF169, ZNF17, ZNF175, ZNF18, ZNF180, ZNF182, ZNF189, ZNF19, ZNF197, ZNF2, ZNF202, ZNF205, ZNF207, ZNF211, ZNF212, ZNF217, ZNF22, ZNF222, ZNF223, ZNF224, ZNF225, ZNF235, ZNF239, ZNF24, ZNF248, ZNF250, ZNF254, ZNF257, ZNF26, ZNF260, ZNF263, ZNF264, ZNF266, ZNF267, ZNF273, ZNF274, ZNF28, ZNF280A, ZNF280D, ZNF281, ZNF282, ZNF283, ZNF284, ZNF287, ZNF292, ZNF3, ZNF30, ZNF300, ZNF302, ZNF304, ZNF311, ZNF317, ZNF318, ZNF320, ZNF322, ZNF324, ZNF329, ZNF331, ZNF333, ZNF334, ZNF335, ZNF337, ZNF33A, ZNF341, ZNF343, ZNF346, ZNF35, ZNF350, ZNF354A, ZNF354B, ZNF354C, ZNF362, ZNF366, ZNF37A, ZNF382, ZNF383, ZNF384, ZNF391, ZNF394, ZNF398, ZNF407, ZNF41, ZNF410, ZNF414, ZNF417, ZNF418, ZNF419, ZNF423, ZNF425, ZNF429, ZNF430, ZNF432, ZNF433, ZNF436, ZNF438, ZNF44, ZNF440, ZNF441, ZNF442, ZNF445, ZNF449, ZNF454, ZNF460, ZNF467, ZNF468, ZNF479, ZNF48, ZNF480, ZNF483, ZNF484, ZNF485, ZNF486, ZNF488, ZNF490, ZNF501, ZNF502, ZNF506, ZNF512, ZNF513, ZNF516, ZNF518A, ZNF519, ZNF525, ZNF528, ZNF529, ZNF530, ZNF534, ZNF540, ZNF543, ZNF547, ZNF549, ZNF550, ZNF552, ZNF554, ZNF555, ZNF557, ZNF558, ZNF561, ZNF562, ZNF563, ZNF564, ZNF565, ZNF566, ZNF567, ZNF570, ZNF571, ZNF573, ZNF574, ZNF580, ZNF582, ZNF584, ZNF585A, ZNF585B, ZNF586, ZNF587, ZNF589, ZNF592, ZNF595, ZNF597, ZNF600, ZNF605, ZNF610, ZNF611, ZNF613, ZNF614, ZNF615, ZNF616, ZNF618, ZNF623, ZNF627, ZNF639, ZNF641, ZNF644, ZNF649, ZNF654, ZNF662, ZNF664, ZNF667, ZNF669, ZNF671, ZNF674, ZNF675, ZNF680, ZNF681, ZNF682, ZNF684, ZNF687, ZNF692, ZNF695, ZNF697, ZNF701, ZNF707, ZNF708, ZNF71, ZNF711, ZNF714, ZNF716, ZNF730, ZNF740, ZNF749, ZNF750, ZNF75A, ZNF75D, ZNF76, ZNF765, ZNF766, ZNF768, ZNF770, ZNF776, ZNF777, ZNF778, ZNF780A, ZNF783, ZNF786, ZNF789, ZNF792, ZNF793, ZNF799, ZNF8, ZNF800, ZNF805, ZNF808, ZNF81, ZNF816, ZNF823, ZNF83, ZNF837, ZNF84, ZNF846, ZNF85, ZNF875, ZNF879, ZNF92, ZNF93, ZSCAN16, ZSCAN2, ZSCAN20, ZSCAN22, ZSCAN23, ZSCAN29, ZSCAN31, ZSCAN5A, ZSCAN5B, ZXDB, ZXDC, ZZZ3
Column: elife-88322-fig3-data2.xlsx-All_Genes_w_Amplitude_Decrease-Unnamed_2; elife-88322-fig3-data2.xlsx-Genes_Rhythmic_MESOR_Decrease-Unnamed_2; elife-88322-fig3-data2.xlsx-Genes_Rhythmic_Phase_Delay-Unnamed_2; elife-88322-fig3-data2.xlsx-Rhythmic_in_Old_not_Young-Unnamed_2; elife-88322-fig3-data2.xlsx-Rhythmic_in_Young_not_Old-Unnamed_2; and 2 more

Genes (25): CDC45, CDC6, CDC7, CDK12, CDK4, CDT1, DNA2, MCM2, MCM3, MCM4, MCM5, MCM6, MCM7, ORC1, ORC5, ORC6, PCNA, POLA1, POLA2, POLD1, PRIM1, PRIM2, RPA1, RPA2, TOP2A
Column: elife-88322-supp3.xlsx-Sheet1-Gene; elife-88322-supp3.xlsx-Sheet1-Symbol

Genes (14): ACAT2, CYP51A1, DHCR24, DHCR7, FDFT1, FDPS, HMGCR, HMGCS1, HSD17B7, LSS, MVD, MVK, NSDHL, SQLE
Column: elife-88322-supp4.xlsx-Sheet1-Unnamed_0; elife-88322-supp4.xlsx-Sheet1-Unnamed_1

Paper: PMC11530234 (part 2 of 2)
